Paper: PMC4997670
Source: Rummagene, which extracts columns of genes from supplementary tables. Genes are given as human symbols even where the study used another organism, and not in the table's order.

Column: 12909_2016_727_MOESM2_ESM.docx-0-Code_of_interview
Genes (10): PLAC8 C7 C9 C12orf57 C6 C3 C4A SUPT20H C5 C2
